Paper: PMC7902218
Source: Rummagene, which extracts columns of genes from supplementary tables. Genes are given as human symbols even where the study used another organism, and not in the table's order.

Column: jrd-67-015.nxml--Gene
Caption: Takara Blend Taq polymerase (Takara Bio) and primers with PCR conditions as shown in **Table 2**  Primer sequences and PCR conditions for real-time reverse transcription-polymerase chain reaction (RT-PCR)PGRRTAC3PDYNTACR3GAPDH
Genes (5): PDYN TAC3 TACR3 PGR GAPDH
